Paper: PMC10703693
Gene lists read by software from the paper's tables and supplementary files (Rummagene). Names were converted to human gene symbols, whatever the organism studied; row order is not kept.

Column: 41588_2023_1555_MOESM3_ESM.xlsx-S7_SKAT-O-Gene_based_burden_test_for_association_of_somatic_mutations_with_CH_using_SKAT-O
Caption: To define CHIP in Table 2, we used the strategy recommended in refs. **1**  Supplementary Tables 1–22
Genes (19): ASXL1, CALR, CBL, CHEK2, DNMT3A, GNB1, IDH2, IGLL5, JAK2, MYD88, PPM1D, PRKACB, PRR14L, SF3B1, SRSF2, TET2, TP53, ZBTB33, ZNF318

Column: 41588_2023_1555_MOESM3_ESM.xlsx-S9_CH_GWAS_Meta_ISL_UKB-Unnamed_3
Caption: To define CHIP in Table 2, we used the strategy recommended in refs. **1**  Supplementary Tables 1–22
Genes (33): ABCC5, ANKRD7, AREG, ATM, CD164, CHEK2, COXFA4, DLK1, EIF2A, ELF1, GATA2, GK2, GOT1, HLA-C, ITPR2, LRRC63, MAP4K3, MRC1, MYB, NRIP1, RELL1, RTEL1, SETBP1, SMC4, SOX14, SOX5, STXBP4, TCL1A, TERT, THRB, VSIG4, ZFHX3, ZKSCAN4

Column: 41588_2023_1555_MOESM3_ESM.xlsx-S9_CH_GWAS_Meta_ISL_UKB-Unnamed_21
Caption: To define CHIP in Table 2, we used the strategy recommended in refs. **1**  Supplementary Tables 1–22
Genes (23): ABCC5, AK9, CHEK2, COXFA4, ELF1, GATA2, IFT80, ITPR2, LRRC63, MRC1, NRIP1, POGLUT3, RTEL1, SLC8A1, SMC4, STXBP4, TBC1D1, TCL1A, TERT, THRB, TTC28, ZFHX3, ZKSCAN4

Column: 41588_2023_1555_MOESM3_ESM.xlsx-S10_Published_Hits_at_Key_Loci-Unnamed_3
Caption: To define CHIP in Table 2, we used the strategy recommended in refs. **1**  Supplementary Tables 1–22
Genes (25): ABCC5, ATM, CD164, CHEK2, DLK1, EIF2A, ELF1, GATA2, GOT1, HLA-C, ITPR2, MAP4K3, MYB, NRIP1, RTEL1, SETBP1, SMC4, SOX5, STXBP4, TCL1A, TERT, THRB, VSIG4, ZFHX3, ZKSCAN4

Column: 41588_2023_1555_MOESM3_ESM.xlsx-S11_CPLDneg_GWAS-Unnamed_1
Caption: To define CHIP in Table 2, we used the strategy recommended in refs. **1**  Supplementary Tables 1–22
Genes (18): ABCC5, ATM, CD164, CHEK2, DLK1, EIF2A, GOT1, ITPR2, KDM6B, NRIP1, SMC4, STXBP4, TCL1A, TERT, THRB, VSIG4, ZFHX3, ZKSCAN4

Column: 41588_2023_1555_MOESM3_ESM.xlsx-S12_CPLD-GWAS_results-Unnamed_11
Caption: To define CHIP in Table 2, we used the strategy recommended in refs. **1**  Supplementary Tables 1–22
Genes (18): ABCC5, AK9, GATA2, IFT80, ITPR2, KLF12, NRIP1, POGLUT3, RTEL1, SLC8A1, SMC4, STXBP4, TCL1A, TERT, THRB, TTC28, ZFHX3, ZKSCAN4

Column: 41588_2023_1555_MOESM3_ESM.xlsx-S13_Chemotherapy-Association_of_CPLD_mutations_with_prior_chemotherapy
Caption: To define CHIP in Table 2, we used the strategy recommended in refs. **1**  Supplementary Tables 1–22
Genes (18): ASXL1, BCOR, BCORL1, CBL, CREBBP, CUX1, DNMT3A, GNAS, GNB1, JAK2, KMT2D, PPM1D, SETD2, SETDB1, SF3B1, SRSF2, TET2, TP53

Column: 41588_2023_1555_MOESM3_ESM.xlsx-S15_GWAS_Catalog-Unnamed_15
Caption: To define CHIP in Table 2, we used the strategy recommended in refs. **1**  Supplementary Tables 1–22
Genes (19): ABCC5, ATM, CD164, CHEK2, DLK1, EIF2A, ELF1, GOT1, ITPR2, NRIP1, RTEL1, SETBP1, SMC4, STXBP4, TCL1A, TERT, THRB, VSIG4, ZKSCAN4

Column: 41588_2023_1555_MOESM3_ESM.xlsx-S15_GWAS_Catalog-Unnamed_25
Caption: To define CHIP in Table 2, we used the strategy recommended in refs. **1**  Supplementary Tables 1–22
Genes (22): ABCC5, ATM, C11orf65, CD164, CHEK2, IFT80, ITPR2, KPNA4, NKX2-3, NPAT, NRIP1, POGLUT3, PPIL6, RTEL1, STXBP4, TCL1A, TERT, THRB, TRIM59, TTC28, VSIG4, ZKSCAN4

Column: 41588_2023_1555_MOESM3_ESM.xlsx-S15_GWAS_Catalog-Unnamed_26
Caption: To define CHIP in Table 2, we used the strategy recommended in refs. **1**  Supplementary Tables 1–22
Genes (21): ABCC5, ATM, C11orf65, CHEK2, ELF1, FIG4, GMEB2, IFT80, ITPR2, KPNA4, MICAL1, NPAT, NRIP1, POGLUT3, PPIL6, STXBP4, TERT, THRB, TRIM59, TTC28, ZKSCAN4

Column: 41588_2023_1555_MOESM3_ESM.xlsx-S22_OLINK_top-Unnamed_5
Caption: To define CHIP in Table 2, we used the strategy recommended in refs. **1**  Supplementary Tables 1–22
Genes (220): ACAN, ACVRL1, ADAMTS13, ADGRG1, ALDH3A1, ALPP, AMIGO2, AMY2A, AMY2B, ANGPT1, ANGPT2, AOC3, APP, APRT, AREG, ATG4A, BPIFB1, BTC, BTN3A2, CA1, CA9, CCL18, CCL5, CCL7, CD14, CD1C, CD209, CD300C, CD300LF, CD5, CD59, CD74, CD8A, CEACAM5, CEACAM8, CES1, CHI3L1, CLEC11A, CLEC4C, CLEC4D, CLEC4G, CLEC5A, CLEC6A, CNTN3, COL4A1, CREG1, CSF3, CTSB, CTSD, CTSF, CXCL16, DCN, DDAH1, DDR1, DFFA, DPEP2, DSC2, DTX3, EBAG9, EDAR, EDIL3, EFNA4, EGF, EGLN1, ELOA, EPO, FABP5, FABP9, FAM3B, FAS, FCRL2, FKBP5, FLT1, FLT3, FLT3LG, FOLR1, FUS, FUT8, GBP2, GCNT1, GGH, GGT5, GP1BA, GSTA3, HMOX1, HNRNPK, HYAL1, ICAM2, IDUA, IGFBP1, IGFBP2, IGFBP3, IGFBP4, IGSF3, IL12B, IL17C, IL17RA, IL18, IL32, IL36R, ING1, ITGB7, KIT, KITLG, KLK11, KLK4, KLK8, KLRB1, KLRD1, L1CAM, LAG3, LAMA4, LAMP3, LAYN, LCN2, LDLR, LEP, LRP1, LTBP2, LY75, LYPD3, MAD1L1, MAGED1, MANSC1, MEP1B, MEPE, MERTK, METAP1, MFAP5, MMP1, MMP12, MMP7, MMP8, MPHOSPH8, MSLN, MSTN, NAAA, NBN, NCAM2, NID1, NID2, NPM1, NPPB, NPPC, P4HB, PAEP, PAPPA, PARP1, PDCD6, PDGFA, PDGFB, PDGFRA, PGLYRP1, PIGR, PLA2G15, PLAU, PLAUR, PLTP, POLR2F, PQBP1, PROC, PRSS8, PRTN3, PSIP1, PTX3, PVR, RARRES2, RCOR1, ROR1, RTN4R, SCGB1A1, SCRN1, SDC4, SELPLG, SEMA4D, SEMA7A, SERPINE1, SEZ6L, SFTPA2, SFTPD, SH2D1A, SIGLEC10, SIGLEC6, SLAMF6, SMPD1, SMPDL3A, SPARC, SPINT1, SPINT2, SRP14, SSC4D, SUSD2, TACSTD2, TCL1A, TFF1, TFF2, TFPI, TFPI2, THPO, TIMP3, TIMP4, TNFRSF10A, TNFRSF10B, TNFRSF21, TNFRSF6B, TNFRSF9, TNFSF10, TNFSF12, TNFSF13B, TREML2, ULBP2, VASN, VCAM1, VCAN, VEGFA, VNN2, VSIG4, WFDC2, WIF1, ZBTB17
